Paper: PMC13581535
Gene lists read by software from the paper's tables and supplementary files (Rummagene). Names were converted to human gene symbols, whatever the organism studied; row order is not kept.

Column: Table1.xlsx-Supplementary_Table_S1-Unnamed_0
Genes (81): FAM177A1, CCDC134, LY75, HSD17B8, MFAP5, C1QC, GPC3, ZNF334, SSU72, GRN, FASLG, APOE, MTX2, CDHR3, PACSIN1, EFS, COTL1, B4GALT6, TPST2, MTHFD2, TMEM154, ARL11, NAAA, SVEP1, SDCBP, NAPG, MAP4K1, RACGAP1, TMED10, JAKMIP3, SPRED1, FAF2, PKN1, TNFRSF18, C7, MYL3, SFRP1, BOLA2, UGT1A8, MXRA7, VWC2, F2, CD209, REG4, TFRC, C1QTNF1, IFNL2, PDGFD, CBX7, FJX1, GNRH2, CST3, PPP3R1, ISL1, CFHR5, CALCB, PLEKHA7, RDH16, MGAT1, RBL2, NAGK, CDH7, PLD3, WNT3A, CRYBB1, TPST1, PRG2, METTL1, CENPW, CHST12, CKAP2, CAMK2D, KIF3A, HERC4, GALE, CA6, CFB, PGF, CCL5, CXCL1, FCN2

Column: Table2.xlsx-Supplementary_Table_S2-Unnamed_1
Genes (217): APOB, HMOX1, ALDH3A2, FABP1, NR1I3, C4B, CES2, HMGCL, IGF1, MMP2, GPT, GSTT2, HSP90AA1, SULT1A1, CROT, FNTB, POLB, PPARD, ACADSB, DDIT3, PMVK, APOA1, SLC22A6, APOA4, CAT, EGFR, HMGCR, AR, PEX19, GSTM1, ECH1, SLC25A20, EPHX1, PDK4, GPBAR1, CYP2B6, HSPB1, HSD17B4, ANGPTL4, NR1I2, DBI, HADHB, FAAH, PHF8, ABCC4, FASN, CCND1, HSPA5, ABCB11, ACADL, TNF, AKR1B10, FFAR1, C8B, ME1, SERPINE1, CASP3, CYP1A2, HSD17B1, GRM2, SOD1, FNTA, ABAT, SERPINA1, APCS, NFE2L2, HSD11B1, ECI2, FGB, BAX, SLC27A2, EHHADH, IL6, CFI, SQSTM1, ECI1, FABP3, ACOT1, ACADM, CFB, G0S2, GSTM4, CYP3A4, SHBG, CPT1B, PPARA, ODC1, CPT2, ABCC1, MAP1LC3B, IL1B, ALPL, PSMB4, CXCL8, PPARGC1A, EPHX2, PSMA1, FABP4, ACOX1, CYP4A11, F11, RELA, PKLR, STAR, FBP1, CYP2E1, IL10, F7, HSD3B1, PTPN1, HMGCS1, CYP11A1, ESR1, SLC22A11, MMP9, PSMA7, C2, GRM3, SLC27A1, BCL2, CASP1, CYP7A1, CCNB1, GSTM2, ACOT2, ABCG2, KDM5C, CCNA2, PCK1, CDH1, UGT2B7, SQLE, ACSL5, C6, HSPA9, ABCB1, FABP2, ASS1, FABP5, ACAD11, LDLR, CYP19A1, TXNIP, PLIN2, LEP, LPL, GSTM3, MAP1LC3A, ADH4, PAX8, CDKN1A, HMGCS2, VDR, SCD, PTGFR, GRM6, FDFT1, ACSL1, CPS1, PEX11A, ACAT2, PON1, NQO1, ATF4, ADIPOQ, CD36, HNF4A, NR1H4, CYP1A1, CYP51A1, CIDEC, DECR2, CES1, LSS, GSTA1, DECR1, CCNE1, AREG, DGAT1, CRAT, PPARG, ACOT12, C1S, CYP17A1, SCARB1, FGG, ACSL3, DHCR7, CPT1A, MAPK1, PCNA, ABCD3, FGA, EGR1, PSMD4, SRD5A1, PSMB5, POR, MBL2, KDM2A, ACAA2, SREBF1, CA2, ACAT1, ASNS, NR1H3, ALDH1A1, ACADVL, CDC25A, AHSG, HADHA, VLDLR, PTGER2, MYC, CYB5R3, ALB, ACSL4
